Paper: PMC9807760
Source: Rummagene, which extracts columns of genes from supplementary tables. Genes are given as human symbols even where the study used another organism, and not in the table's order.

Column: Table_2.xlsx-Sheet1-The_Primer_Sequences_of_Genes
Caption: Click here for additional data file
Genes (5): B3GAT3, CAD, FKTN, LGALS3, SLC7A11

Column: Table_1.xlsx-Sheet1-The_Glycosylation-related_Genes
Caption: The totals of glycosylation-related genes were obtained from gene set enrichment analysis (GSEA) ( **Supplementary Table 1**)  Click here for additional data file
Genes (635): A4GNT, ABCA2, ACAN, ACER2, ACTR10, ACTR1A, ADAMTS1, ADAMTS10, ADAMTS12, ADAMTS13, ADAMTS14, ADAMTS15, ADAMTS16, ADAMTS17, ADAMTS18, ADAMTS19, ADAMTS2, ADAMTS20, ADAMTS3, ADAMTS4, ADAMTS5, ADAMTS6, ADAMTS7, ADAMTS8, ADAMTS9, ADAMTSL1, ADAMTSL2, ADAMTSL3, ADAMTSL4, ADAMTSL5, AGER, AGRN, ALG1, ALG10, ALG10B, ALG11, ALG12, ALG13, ALG14, ALG2, ALG3, ALG5, ALG6, ALG8, ALG9, AMDHD2, AMFR, ANK1, ANK2, ANK3, ANKRD28, APOB, APP, ARCN1, AREG, ARF1, ARF3, ARF4, ARF5, ARFGAP1, ARFGAP2, ARFGAP3, ARFGEF1, ARL6IP1, ARSB, ASGR1, ASGR2, ASPNAT, ATP6AP2, ATP6V0A2, ATP6V1A, ATP6V1E1, B3GALNT2, B3GALT1, B3GALT2, B3GALT6, B3GAT3, B3GLCT, B3GNT2, B3GNT3, B3GNT4, B3GNT5, B3GNT6, B3GNT7, B3GNT8, B3GNT9, B4GALNT2, B4GALT1, B4GALT2, B4GALT3, B4GALT4, B4GALT5, B4GALT6, B4GALT7, B4GAT1, BCAN, BET1, BET1L, BGLAP, BGN, C1GALT1, C1GALT1C1, C1GALT1C1L, CA4, CAD, CALR, CANX, CAPZA1, CAPZA2, CAPZA3, CAPZB, CASQ1, CCDC47, CD55, CD59, CDKAL1, CFP, CGA, CHP1, CHST10, CHST14, CHST3, CHST4, CHST6, CHST8, CHSY1, CKAP4, CMAS, CNIH1, CNIH2, CNIH3, COG1, COG2, COG3, COG4, COG5, COG6, COG7, COG8, COL7A1, COPA, COPB1, COPB2, COPE, COPG1, COPG2, COPZ1, COPZ2, CRPPA, CSNK1D, CSPG4, CSPG5, CTSA, CTSC, CTSZ, CYBB, DAD1, DAG1, DCN, DCTN1, DCTN2, DCTN3, DCTN4, DCTN5, DCTN6, DDOST, DERL1, DERL2, DERL3, DHDDS, DNAJC3, DOLK, DOLPP1, DPAGT1, DPM1, DPM2, DPM3, DPY19L1, DPY19L2, DPY19L3, DPY19L4, DYNC1H1, DYNC1I1, DYNC1I2, DYNC1LI1, DYNC1LI2, DYNLL1, DYNLL2, EDEM1, EDEM2, EDEM3, EDN1, ENGASE, ENTPD5, EOGT, EPHA5, ERP29, EXT1, EXT2, F12, F5, F8, FCSK, FKRP, FKTN, FMOD, FOLR1, FPGT, FTCD, FUCA1, FUOM, FUT3, FUT4, FUT5, FUT6, FUT7, FUT8, FUT9, GABARAP, GAL3ST1, GALE, GALK1, GALNT1, GALNT10, GALNT11, GALNT12, GALNT13, GALNT14, GALNT15, GALNT16, GALNT17, GALNT18, GALNT2, GALNT3, GALNT4, GALNT5, GALNT6, GALNT7, GALNT8, GALNT9, GALNTL5, GALNTL6, GALT, GANAB, GBA2, GBF1, GCC1, GCNT1, GCNT3, GCNT4, GCNT7, GFPT1, GFPT2, GFUS, GLB1, GMDS, GMPPA, GMPPB, GNE, GNPNAT1, GNRH1, GOLGA2, GOLGB1, GORASP1, GOSR1, GOSR2, GPC1, GPC2, GPC3, GPC4, GPC5, GPC6, GRIA1, GXYLT1, GXYLT2, HCRT, HEXA, HEXB, HGFAC, HID1, HM13, HMGB1, HSD3B1, HSD3B2, HSPA5, HSPG2, HTR5A, HYOU1, IL15, INS, KCNJ2, KDELR1, KDELR2, KDELR3, KERA, KRTCAP2, LARGE1, LARGE2, LFNG, LGALS3, LHB, LIN28A, LMAN1, LMAN1L, LMAN2, LMAN2L, LRAT, LRPAP1, LUM, MACO1, MAGT1, MAN1A1, MAN1A2, MAN1B1, MAN1C1, MAN2A1, MAN2A2, MAN2B1, MAN2C1, MANEA, MAPK1, MAPK3, MARCHF6, MCFD2, MGAT1, MGAT2, MGAT3, MGAT4A, MGAT4B, MGAT4C, MGAT4D, MGAT5, MGAT5B, MIA2, MIA3, MLEC, MOGS, MPDU1, MPI, MT3, MTTP, MUC1, MUC12, MUC13, MUC15, MUC16, MUC17, MUC19, MUC2, MUC20, MUC21, MUC3A, MUC4, MUC5AC, MUC5B, MUC6, MUC7, MUCL1, MVD, MYO1D, MYOC, NAGK, NANP, NANS, NAPA, NAPB, NAPG, NCAN, NCF1, NEU1, NEU2, NEU3, NEU4, NGLY1, NOTCH1, NOTCH2, NOTCH3, NOTCH4, NPL, NSF, NUCB1, NUDT14, NUS1, OGA, OGN, OGT, OMD, OS9, OST4, OSTC, P2RX3, PAPSS2, PCSK9, PDIA3, PGM1, PGM3, PGRMC1, PI4KB, PKM, PLCB4, PLOD1, PLOD2, PLOD3, PMM1, PMM2, POFUT1, POFUT2, POGLUT1, POGLUT2, POGLUT3, POMGNT1, POMGNT2, POMK, POMT1, POMT2, PPP6C, PPP6R1, PPP6R3, PRDX4, PREB, PRELP, PRKCSH, PSEN1, PSMC1, PTGDS, QTGAL, RAB14, RAB1A, RAB1B, RAD23B, RAMP1, RANGRF, RENBP, RFT1, RNF103, RNF139, RNF185, RNF5, RP9, RPL10, RPL18, RPL27, RPL4, RPL6, RPN1, RPN2, RPS21, RPS23, RPS26, RPS27A, RPS28, RPS29, RXYLT1, RYR1, RYR2, RYR3, S100A12, S100B, SAA1, SAR1B, SBSPON, SCFD1, SCGB1A1, SDC1, SDC2, SDC3, SDC4, SDF2L1, SEC13, SEC16A, SEC16B, SEC22A, SEC22B, SEC22C, SEC23A, SEC23IP, SEC24A, SEC24B, SEC24C, SEC24D, SEC31A, SEC61A1, SEC61A2, SEC61B, SEC61G, SEC62, SEC63, SEL1L, SEMA5A, SEMA5B, SERPINA1, SFTPA1, SFTPA2, SFTPD, SGMS1, SLC17A5, SLC26A2, SLC35A1, SLC35A2, SLC35C1, SLC35H1, SLC39A8, SLC51B, SLC7A11, SLMAP, SPON1, SPON2, SPPL3, SPTA1, SPTAN1, SPTB, SPTBN1, SPTBN2, SPTBN4, SPTBN5, SRD5A3, SRI, SRP9, SRPRA, SRPRB, SSR4, ST3GAL1, ST3GAL2, ST3GAL3, ST3GAL4, ST3GAL5, ST3GAL6, ST6GAL1, ST6GAL2, ST6GALNAC1, ST6GALNAC2, ST6GALNAC3, ST6GALNAC4, ST6GALNAC5, ST6GALNAC6, ST8SIA1, ST8SIA2, ST8SIA3, ST8SIA4, ST8SIA5, ST8SIA6, STAU1, STT3A, STT3B, STX17, STX5, SUCO, SVIP, SYNE3, SYVN1, TBC1D20, TET1, TET2, TET3, TFG, TGFA, TH, THBS1, THBS2, THSD1, THSD4, THSD7A, THSD7B, TMCC1, TMED10, TMED2, TMED3, TMED7, TMED9, TMEM115, TMEM165, TMEM258, TMEM59, TMEM97, TMTC1, TMTC2, TMTC3, TMTC4, TP63, TRAK1, TRAK2, TRAPPC1, TRAPPC10, TRAPPC2, TRAPPC2L, TRAPPC3, TRAPPC4, TRAPPC5, TRAPPC6A, TRAPPC6B, TRAPPC9, TRIM13, TTYH1, TUBA1A, TUBA1B, TUBA1C, TUBA3C, TUBA3D, TUBA3E, TUBA4A, TUBA4B, TUBA8, TUBAL3, TUBB1, TUBB2A, TUBB2B, TUBB3, TUBB4A, TUBB4B, TUBB6, TUBB8, TUBB8B, TUSC3, UAP1, UBA1, UBA52, UBB, UBC, UBE2J1, UBXN1, UGGT1, UGGT2, UMOD, USO1, VCAN, VCP, VEGFB, VMA12, VMA22, XXYLT1, YIPF1, YIPF2, YIPF6, YKT6, ZC3H12A

Column: Table_3.xlsx-Sheet1-The_101_Genes_of_Grey_Module
Caption: Click here for additional data file
Genes (100): ABCA2, ADAMTS10, ADAMTS13, ADAMTS16, ADAMTSL5, AGER, ALG12, ALG6, AMDHD2, ARF1, ASPNAT, B3GALNT2, B3GALT1, B3GNT5, B4GALNT2, B4GALT6, BCAN, CA4, CANX, CDKAL1, CFP, CHST10, COG2, COG5, COL7A1, COPA, CSPG5, CTSA, DCN, DERL3, DOLK, DYNC1I1, ENGASE, GALNT18, GBA2, GFUS, GMDS, GMPPB, GNRH1, GPC3, GXYLT2, HEXA, HEXB, HGFAC, HID1, HYOU1, KCNJ2, KDELR3, LARGE2, LFNG, LGALS3, LHB, LRAT, MAN1C1, MGAT3, MLEC, MT3, MUC13, MUC15, NAPB, NEU1, NEU3, OGT, PCSK9, PLCB4, PLOD3, POGLUT2, PREB, QTGAL, RAMP1, S100A12, SAA1, SBSPON, SEMA5B, SLC17A5, SLC26A2, SLC51B, SLC7A11, SPON2, SPTBN4, SPTBN5, ST6GALNAC2, SUCO, TET1, TET3, THBS1, THSD1, THSD7A, TMED3, TP63, TRAPPC4, TRAPPC9, TUBA3D, TUBA3E, TUBA4A, TUBA4B, TUBB2A, UGGT1, UGGT2, VEGFB
